Paper: PMC7563363
Source: Rummagene, which extracts columns of genes from supplementary tables. Genes are given as human symbols even where the study used another organism, and not in the table's order.

Column: cells-09-02085.nxml--Gene
Caption: normalizing gene. Pre-designed feline specific KiCqStart SYBR Green pre-designed primers were purchased from Sigma-Aldrich (**Table 2**)  Feline specific primers used to control cell population in tissue and organoidsGAPDHLGR5SMOC2MUC2SISYPLYZ
Genes (7): GAPDH, LGR5, LYZ, MUC2, SI, SMOC2, SYP
